Source: Rummagene, which extracts columns of genes from supplementary tables. Genes are given as human symbols even where the study used another organism, and not in the table's order.

Genes (5): C6 C5 C7 C4A C3
Column: 13018_2015_Article_194.pdf-1-Level; 13018_2015_Article_194.pdf-2-Level; 13018_2015_Article_194.pdf-5-Level; 13018_2015_Article_194.pdf-7-Level

Paper: PMC4409703
